Paper: PMC12469288
Source: Rummagene, which extracts columns of genes from supplementary tables. Genes are given as human symbols even where the study used another organism, and not in the table's order.

Column: genes-16-01066.nxml-Table_2-Mutant_Gene
Genes (7): ELN FBN1 FBN2 MCTP2 NOTCH1 SMAD6 ZNF469

Column: genes-16-01066.nxml-Table_3-Gene
Genes (6): ELN FBN1 FBN2 MCTP2 NOTCH1 SMAD6
